Paper: PMC9831676
Source: Rummagene, which extracts columns of genes from supplementary tables. Genes are given as human symbols even where the study used another organism, and not in the table's order.

Column: DataSheet_1.docx-0-Supplemental_Table_1_TruSeq_Targeted_RNA_Expression_Genes_of_Interest_1
Caption: 20ul 1X PBS to ensure the mice were not experiencing an estrous cycle ( **Supplemental Figure 1**)  Click here for additional data file
Genes (16): FOXP3 ESR2 TGFB1 IFNG TLR2 IL2 CD4 CD8A TLR4 IFNA1 ESR1 IL4 IL17A IFNB1 TNF BCL6
